Paper: PMC6330499
Gene lists read by software from the paper's tables and supplementary files (Rummagene). Names were converted to human gene symbols, whatever the organism studied; row order is not kept.

Column: 12929_2019_Article_500.nxml--Target_Gene_of_miRNA
Caption: cells and environmental cells, such as endothelial cells, immune cells, and stromal cells (Table **1**)  Function of miRNAs in EVs in cancer metastasis–[42][43]ZO-1PDPK1PTENTLRMef2sTLR4RFXAPCadherin-17, MAL and TRAF4B4GALT3RSU1 and STAG2APAF1Pyruvate kinaseCXCL12MARCKS
Genes (9): APAF1 B4GALT3 CXCL12 MARCKS PDPK1 PTEN RFXAP TJP1 TLR4
